Gene lists read by software from the paper's tables and supplementary files (Rummagene). Names were converted to human gene symbols, whatever the organism studied; row order is not kept.

Genes (16): FNIP1, TFEB, MFF, PROX1, FOXM1, TSC2, TBK1, PDZD8, DAPK2, EGLN1, ULK1, RIPK1, CD274, MTFR1L, PPM1D, PDHA1
Column: v1.xml-Table_1-Substrate

Paper: PMC13760435
